Source: Rummagene, which extracts columns of genes from supplementary tables. Genes are given as human symbols even where the study used another organism, and not in the table's order.

Genes (10): KIAA1671, FOSL1, NT5DC4, LRRC40, G6PC1, SSMEM1, TCF12, FANCF, ACAD10, SDAD1
Column: JCH-27-e70163-s001.docx-1-Gene

Paper: PMC12533746
